Paper: PMC11003410
Gene lists read by software from the paper's tables and supplementary files (Rummagene). Names were converted to human gene symbols, whatever the organism studied; row order is not kept.

Column: inf-43-0444-s002.docx-0-Protein; inf-43-0444-s004.docx-0-Protein
Genes (7): ADAMTS2, ARG1, CCL20, CD163, CORIN, CXCL9, PCSK9
